Paper: PMC6779867
Gene lists read by software from the paper's tables and supplementary files (Rummagene). Names were converted to human gene symbols, whatever the organism studied; row order is not kept.

Column: 41398_2019_586_MOESM1_ESM.docx-0-Gene_Symbol
Caption: However, the top lead SNPs (rs13106840 for chr4 locus, rs78069066 for chr12 locus) (Fig. **S1**)  supplemental materials
Genes (16): ADH7 ADH1C HECTD4 ACAD10 CUX2 ADH4 TRAFD1 ADH6 ADH5 NAA25 ADH1B BRAP METAP1 MYL2 ALDH2 ADH1A
